Paper: PMC11893841
Gene lists read by software from the paper's tables and supplementary files (Rummagene). Names were converted to human gene symbols, whatever the organism studied; row order is not kept.

Column: fimmu-16-1528177.nxml-Table_2-Sample
Genes (5): ETV6, GTF2IRD1, IRF1, MAL, STIM1
